Paper: PMC10304831
Gene lists read by software from the paper's tables and supplementary files (Rummagene). Names were converted to human gene symbols, whatever the organism studied; row order is not kept.

Column: Table2.XLSX-TABLE_1_secretome_A15_vs_CT-Gene_names; Table2.XLSX-TABLE_2_secretome_A15_EA_vs_CT-Gene_names; Table2.XLSX-TABLE_3_secretome_A15_vs_A15_EA-Gene_names
Caption: Click here for additional data file
Genes (1181): A1CF AAMP AARS1 ABCE1 ABCF1 ABCF2 ABRAXAS2 ACAA2 ACADVL ACAT1 ACAT2 ACBD3 ACLY ACO1 ACO2 ACP1 ACP5 ACTN1 ACTN4 ACTR2 ACTR3 ADA ADAM10 ADAM9 ADAMTS12 ADAR ADH5 ADISSP ADK ADSL ADSS2 AGRN AHCY AHNAK AHSA1 AIFM1 AIMP1 AIMP2 AIP AK2 AKAP13 AKR1A1 AKR1B1 ALCAM ALDH18A1 ALDH2 ALDH9A1 ALDOA ALDOC ALYREF AMBP AMPD2 ANOS1 ANP32A ANP32B ANP32E ANXA1 ANXA5 AP1B1 AP1G1 AP1M1 AP2A1 AP2A2 AP2B1 AP2M1 AP3D1 APEH APEX1 APLP2 APP ARCN1 ARHGAP1 ARHGAP18 ARHGDIA ARHGDIB ARHGEF7 ARIH1 ARIH2 ARPC1A ARPC1B ARPC2 ARPC3 ARPC4 ARPC5 ASNS ASPH ATIC ATOX1 ATP1A1 ATP5F1B ATP6AP2 ATP6V1B2 ATP6V1C1 ATP6V1H ATRN AXL B2M B4GALT1 B4GALT4 BAG3 BASP1 BGN BIN1 BLMH BLVRA BMP1 BPNT1 BPNT2 BROX BTD BTF3 BUB3 BZW1 BZW2 C1QBP C1R C1S C3 CAB39 CACYBP CALD1 CALM1 CALR CALU CAND1 CANT1 CAP1 CAP2 CAPG CAPN2 CAPNS1 CAPRIN1 CAPZA1 CAPZA2 CAPZB CARS1 CAST CBR1 CBS CBX3 CBX5 CCAR1 CCAR2 CCBE1 CCDC25 CCDC80 CCL2 CCN1 CCN2 CCT2 CCT3 CCT4 CCT5 CCT6A CCT7 CCT8 CD109 CD59 CD82 CDC37 CDH11 CDH13 CDH2 CDH4 CDKN2AIP CDV3 CELF1 CFL1 CFL2 CHERP CHGB CHORDC1 CHST11 CIAO1 CIAPIN1 CIRBP CKAP5 CLEC3B CLIC1 CLIC4 CLINT1 CLIP1 CLN5 CLSTN1 CLSTN3 CLTA CLTB CLTC CLU CMBL CMPK1 CNBP CNDP2 CNN2 CNN3 COA6 COL1A1 COL1A2 COL4A2 COL5A1 COL6A1 COL6A2 COL6A3 COL7A1 COPA COPB1 COPB2 COPE COPG1 COPG2 COPS2 COPS3 COPS4 COPS5 CORO1B CORO1C COTL1 COX17 CPA4 CPOX CPSF6 CRIM1 CRK CRKL CRTAP CRYZ CS CSDE1 CSE1L CSF1 CSF2 CSRP1 CSRP2 CST3 CSTF1 CSTF3 CTH CTNNA1 CTNNB1 CTPS1 CTSA CTSB CTSD CTSH CTSL CTSZ CTTN CUL1 CUL2 CUL3 CUL4B CUTA CXCL8 CYCS DAG1 DARS1 DBI DBNL DCBLD2 DCPH1 DCPS DCTD DCTN2 DCUN1D1 DDAH1 DDB1 DDX1 DDX17 DDX21 DDX39B DDX3X DDX42 DDX6 DENR DHX15 DHX9 DIAPH1 DKC1 DLD DLST DNAJC2 DNAJC3 DNAJC7 DNAJC8 DNAJC9 DNASE2 DNMT1 DPP3 DPYSL2 DPYSL3 DR1 DRG1 DST DSTN DTD1 DUT DYNC1H1 DYNC1I2 DYNLL1 ECH1 ECHS1 ECM1 EDF1 EDN1 EEA1 EEF1A2 EEF1B2 EEF1D EEF1G EEF2 EFEMP1 EFHD2 EFNB1 EFTUD2 EGFR EHD1 EHD4 EIF2A EIF2AK2 EIF2B1 EIF2S1 EIF2S2 EIF3A EIF3B EIF3D EIF3E EIF3F EIF3G EIF3H EIF3I EIF3J EIF3K EIF3L EIF3M EIF4A1 EIF4A3 EIF4B EIF4EBP1 EIF4G1 EIF5 EIF5B EIF6 ELAVL1 ELOB ELOC EMILIN2 ENAH ENO1 ENO2 ENOPH1 ENSA EPB41L2 EPRS1 EPS15 EPS15L1 ERAP1 ERAP2 ERH ERO1A ERP29 ERP44 ESD ESYT1 ETF1 ETFA ETFB EWSR1 EXT1 EXT2 EXTL2 EZR FABP5 FAH FAM120A FAM3C FARSB FASN FAT1 FBN1 FCGBP FDPS FEN1 FERMT2 FH FHL1 FHL2 FHL3 FKBP10 FKBP1A FKBP3 FKBP4 FLNA FLNB FLNC FLT1 FN1 FSCN1 FST FSTL1 FSTL3 FTH1 FUBP1 FUCA2 FUS G3BP1 G3BP2 G6PD GABARAPL2 GALNT1 GALNT2 GALNT7 GANAB GAPDH GART GAS6 GATD3 GBA1 GBE1 GBP1 GCLM GCSH GDI1 GDI2 GFPT1 GGCT GGH GLA GLB1 GLG1 GLO1 GLOD4 GLRX GLRX3 GLS GMFB GMPR2 GMPS GNPDA1 GNPNAT1 GNS GOLGB1 GOLM1 GOT1 GOT2 GPC1 GPI GPS1 GRB2 GRPEL1 GSPT1 GSR GSTM3 GSTO1 GSTP1 GTF2F1 GTF2I GYG1 H4C1 HADH HAPLN1 HARS1 HAT1 HCFC1 HDAC2 HDGF HDGFL2 HDGFL3 HDLBP HEBP1 HEXA HEXB HGS HIBADH HINT1 HK1 HMBS HMGA1 HMGA2 HMGB1 HMGB2 HMGB3 HMGCS1 HMGN1 HMGN2 HMGN3 HMOX2 HNRNPA2B1 HNRNPA3 HNRNPAB HNRNPC HNRNPD HNRNPDL HNRNPF HNRNPK HNRNPL HNRNPM HNRNPR HNRNPU HNRNPUL2 HPRT1 HSP90AA1 HSP90AB1 HSP90B1 HSPA13 HSPA1A HSPA4 HSPA5 HSPA8 HSPA9 HSPB1 HSPBP1 HSPD1 HSPE1 HSPH1 HTRA1 HYOU1 IARS1 IARS2 IDE IDH1 IDI1 IFIT3 IGF2R IGFBP3 IGFBP7 IL4I1 IL6 ILF2 ILF3 IMPA1 IMPDH2 INHBA IPO4 IPO5 IPO7 IPO9 IQGAP1 ITGA3 ITGB1 ITGBL1 ITSN2 IWS1 JAG1 JPT1 KARS1 KHDRBS1 KHSRP KIF4A KIF5B KLC1 KPNA2 KPNA3 KPNA4 KPNB1 KTN1 KYNU L1CAM LACTB2 LAMA1 LAMB1 LAMC1 LANCL2 LAP3 LARP1 LARS1 LASP1 LCP1 LDHA LDHB LDLR LEO1 LGALS1 LGALS3 LGALS3BP LGMN LIF LIMA1 LIPA LMAN2 LMCD1 LMNA LMNB1 LMNB2 LONP1 LOXL2 LOXL3 LPP LRP1 LRPPRC LRRC47 LRRC59 LRRFIP1 LSAMP LSM2 LTA4H LTBP1 LUC7L2 LUC7L3 LUZP1 LYPLA1 LYPLA2 MACF1 MACROH2A1 MAN1A1 MAN1B1 MAN2A1 MANBA MANF MAP1B MAP4 MAPK1 MAPRE1 MARCKS MAT2A MAT2B MATN2 MATR3 MCM2 MCM3 MCM4 MCM6 MCTS1 MDH1 MDH2 ME1 ME2 MECP2 MET METAP2 MGAT5 MIF MINPP1 MMP1 MMP13 MMP14 MMP2 MMP3 MMP9 MRC2 MRPL12 MRTO4 MSN MTAP MTHFD1 MTPN MTREX MVD MYDGF MYH9 NAA15 NAA25 NAA50 NACA NAMPT NANS NAP1L1 NAP1L4 NAPA NARS1 NASP NAXE NCAM1 NCKAP1 NDUFAB1 NEDD8 NEGR1 NEK9 NIBAN2 NID1 NIT2 NLN NME1 NMI NMT1 NNMT NOLC1 NOP56 NOP58 NPC2 NPEPPS NPLOC4 NPM1 NRDC NRG1 NRP1 NRP2 NSF NSFL1C NT5C2 NT5DC1 NT5E NTNG1 NUCB1 NUCKS1 NUCLEOLIN NUDC NUDCD1 NUDCD3 NUDT5 NUDT9 NUMA1 NUP153 NUP214 NUP50 NUTF2 OAF OAT OGFOD1 OGFR OLA1 OLFML3 OSBP OSTF1 OTUB1 OXCT1 OXSR1 P3H1 P4HB PA2G4 PABPC1 PABPC4 PACSIN2 PAFAH1B1 PAICS PAIP1 PAM PAPPA PAPSS1 PARK7 PARP1 PARVA PCMT1 PCNA PCNP PCOLCE PDAP1 PDCD10 PDCD5 PDCD6IP PDCL3 PDGFA PDIA3 PDIA4 PDIA6 PDLIM1 PDLIM5 PDLIM7 PDS5A PDXK PEBP1 PEPD PFAS PFDN2 PFDN5 PFDN6 PFKP PFN1 PGD PGK1 PGM1 PGM2 PGM3 PHF5A PHF6 PHGDH PHPT1 PICALM PIN4 PITPNA PITPNB PITRM1 PKM PLAA PLAT PLBD2 PLEC PLIN3 PLOD1 PLOD2 PLOD3 PLS1 PLS3 PMM2 PNP PNPT1 PODXL POLR2A PPA1 PPFIBP1 PPIA PPIB PPIC PPID PPIF PPIG PPIH PPIL1 PPIL3 PPM1G PPME1 PPP1R14B PPP2R1A PPP2R2A PPP2R5D PPP3CA PPP4R3A PPP5C PPP6R3 PRCP PRDX1 PRDX2 PRDX3 PRDX5 PRDX6 PREP PREPL PRKAR2A PRKCSH PRMT1 PRMT5 PROS1 PRPF19 PRPF8 PRSS23 PSAP PSAT1 PSIP1 PSMA1 PSMA2 PSMA3 PSMA4 PSMA5 PSMA6 PSMA7 PSMB1 PSMB2 PSMB3 PSMB5 PSMB7 PSMC2 PSMC4 PSMD10 PSMD11 PSMD12 PSMD13 PSMD3 PSMD6 PSMD7 PSMD9 PSME1 PSME2 PSME3 PSMG1 PSPH PTBP1 PTGES3 PTGR1 PTMA PTMS PTN PTPA PTPRG PTPRK PUDP PUF60 PURB PXN PYGB PYGL QDPR QPRT QSOX1 RAB14 RAB7A RACK1 RAD23A RAD23B RAE1 RAN RANBP1 RANBP2 RANBP3 RANGAP1 RAP1GDS1 RARS1 RBBP4 RBBP7 RBM12 RBM39 RBM8A RCC1 RCC2 RCN1 RDX RECQL REXO2 RGS10 RMDN1 RNASET2 RNH1 RNPEP ROCK2 RPA1 RPA3 RPL10A RPL11 RPL12 RPL19 RPL22 RPL30 RPL4 RPL5 RPL7A RPLP1 RPLP2 RPS12 RPS21 RPS23 RPS3 RPS3A RPS7 RPSA RRBP1 RRM1 RRP8 RSU1 RTRAF RUVBL1 RUVBL2 S100A10 S100A11 S100A13 S100A16 S100A2 S100A4 S100A6 SAE1 SAFB SART1 SART3 SBDS SCAF11 SCRN1 SDC4 SDF4 SEC13 SEC23B SEC23IP SEC24C SEC24D SEC31A SEMA4D SEMA7A SEPHS1 SERBP1 SERF2 SERPINA1 SERPINB1 SERPINB6 SERPINB7 SERPINE1 SERPINE2 SERPINF1 SERPING1 SERPINH1 SETDB1 SF1 SF3A1 SF3B1 SF3B2 SF3B3 SFPQ SFRP1 SGTA SH3BGRL SH3BGRL3 SHMT2 SIAE SIL1 SKP1 SLC39A6 SLTM SMARCC1 SMARCC2 SMARCE1 SMC1A SMC3 SMS SMU1 SND1 SNRNP200 SNRPA SNRPD2 SNRPD3 SNX1 SNX2 SNX5 SNX9 SOD1 SOD2 SORBS2 SORD SP110 SPAG9 SPARC SPOCK1 SPTAN1 SPTBN1 SRI SRM SRP14 SRP54 SRP9 SRPX SRRM2 SSB SSRP1 STAT1 STAT3 STC1 STC2 STIP1 STK24 STMN1 STRAP SUB1 SUCLG2 SUGT1 SUMO1 SUMO2 SUPT16H SUPT5H SUSD5 SWAP70 SYNCRIP TAGLN TAGLN2 TALDO1 TARS1 TATDN1 TBCA TBL1XR1 TCEAL3 TCOF1 TCP1 TENM1 TENM2 TFG TFRC TGFB1 TGFB2 TGOLN2 THBS1 THBS3 THOC2 THOP1 THRAP3 THUMPD1 TIAL1 TIMM13 TIMP1 TIMP2 TIMP3 TIPRL TKT TLN1 TMEM132A TMOD3 TMSB10 TMSB4X TNC TNFRSF21 TNPO1 TOMM70 TOP1 TOP2A TOP2B TP53I3 TPD52 TPD52L2 TPI1 TPM3 TPM4 TPP1 TPP2 TPR TPST1 TPT1 TRAP1 TRIM25 TRIM28 TRIP10 TRIR TTLL12 TTN TWF1 TWF2 TWSG1 TXLNA TXN TXNDC12 TXNDC17 TXNDC5 TXNL1 TXNL4A TXNRD1 TXNRD2 U2AF2 UAP1 UBA1 UBA2 UBA6 UBE2E1 UBE2H UBE2I UBE2K UBE2L3 UBE2M UBE2N UBE2R2 UBE2V1 UBE2V2 UBE3A UBFD1 UBLCP1 UBQLN1 UBR7 UCHL3 UFD1 UFM1 UGDH UGGT1 UGP2 UROD USO1 USP14 USP15 USP5 USP7 UXS1 VAPA VARS1 VASP VAT1 VBP1 VCL VEGFA VEGFC VGF VIM VPS26A VPS29 VPS35 VTA1 WARS1 WBP2 WDR1 WDR12 WDR43 WDR5 XPNPEP1 XPO1 XRCC5 XRCC6 XRN2 YARS1 YBX1 YKT6 YWHAB YWHAE YWHAG YWHAH YWHAQ YWHAZ ZC3H14 ZC3H18 ZC3H4 ZNF207 ZNF622 ZPR1 ZYX

Column: Table2.XLSX-SUPPLEMENTAL_TABLE__SUSPECS-Gene_names; Table1.XLSX-SUSPECS-Gene_names
Caption: Click here for additional data file
Genes (782): A2ML1 AARS1 ABCB6 ABCC1 ABCC3 ABCC4 ABCE1 ACACA ACAT1 ACLY ACO1 ACO2 ACP2 ACTN1 ACTR1A ACTR3 ACVR1 ADAM10 ADAM15 ADAM17 ADAM22 ADAM9 ADCY3 ADCY7 ADCY9 ADGRA3 ADGRG1 ADGRL1 ADRM1 ADSL ADSS2 AFG3L2 AGRN AHCY AHNAK AHSA1 ALCAM ALDH1B1 ALDOA ALOX12B AMIGO2 ANGPTL2 ANKH ANO6 ANTXR1 ANTXR2 ANXA1 AP2B1 APOD APP ARCN1 ARG1 ARMC6 ASNS ATIC ATP13A3 ATP1A1 ATP1B1 ATP1B3 ATP2A2 ATP5F1A ATP5F1B ATP6V0A1 ATP6V1A ATP6V1H ATP7A ATRN ATXN10 AXL AZGP1 B4GALNT1 BCAM BLMH BMPR1A BMPR2 BOC BRAT1 BSG BST2 BTN2A1 BZW2 C1orf159 C3AR1 C3orf18 CA12 CA9 CACNA2D1 CAD CADM1 CADM4 CAND1 CAPN2 CARM1 CASP14 CAT CCT2 CCT3 CCT4 CCT5 CCT6A CCT7 CCT8 CD109 CD151 CD22 CD274 CD276 CD320 CD33 CD40 CD44 CD46 CD47 CD55 CD58 CD59 CD63 CD70 CD82 CD99L2 CDC123 CDC20 CDC37 CDC50A CDH11 CDH13 CDH2 CDH4 CDON CDSN CELSR1 CELSR2 CELSR3 CEMIP2 CIP2A CLDND1 CLEC11A CLMP CLN3 CLTC CLU CLUH CNNM3 CNNM4 COL6A1 COL6A3 COPB1 COPG1 CPD CRIM1 CS CSDE1 CSE1L CSF1 CSMD2 CSPG4 CSTA CTNNB1 CTNND1 CTPS1 CTSD CUL1 CUL4B CXADR DAG1 DARS1 DBNL DCBLD1 DCBLD2 DCD DDR1 DDR2 DHX15 DLD DNAAF5 DNAJC7 DNASE1L1 DNM1L DPYSL2 DPYSL3 DSC1 DSC2 DSC3 DSG1 DSG2 DSP DYNC1H1 ECE1 ECM1 ECPAS EDNRA EEF1G EEF2 EFNB1 EFNB2 EFNB3 EGFR EHD4 EIF2S1 EIF3E EIF3F EIF3L EIF3M EIF4A1 EIF4G1 ELFN1 ELFN2 EMB EMILIN1 EMILIN2 EMP3 ENDOD1 ENG ENO1 ENPP1 EPHA2 EPHB2 EPHB4 EPRS1 ERBB2 ERCC2 ETF1 EVI2B F11R F2R F2RL2 F3 FABP5 FAM171A1 FAM171A2 FAM234A FAM234B FARSA FARSB FAS FASN FASTKD4 FAT1 FEN1 FGFR1 FGFRL1 FIBCD1 FLNA FLNB FLNC FLRT2 FLVCR1 FN1 FSCN1 FUBP3 FZD1 FZD2 FZD6 FZD7 G6PD GANAB GAPDH GART GCN1 GDI2 GDPD5 GGCT GGT5 GLG1 GLRX3 GLS GNAI2 GNAI3 GOLM1 GPC1 GPNMB GPR176 GPRC5A GPS1 GSDMA GSDME GYPC H4C1 HADHA HAL HAT1 HEG1 HK1 HLA-A HLCS HM13 HMGCS1 HNRNPH1 HNRNPK HNRNPM HSP90AA1 HSP90AB1 HSP90B1 HSPA4 HSPA5 HSPA8 HSPA9 HSPB1 HSPBP1 HSPD1 HSPH1 IARS1 ICAM1 ICAM2 ICOSLG IDH1 IFNAR1 IFNGR1 IGF1R IGF2R IGSF3 IGSF8 IL10RB IL13RA1 IL17RA IL17RC IL1RAP IL21R IL27RA IL4R IL6ST IMMT IMPDH2 INSR IPO4 IPO5 IPO7 IPO9 ITFG1 ITGA1 ITGA2 ITGA3 ITGA5 ITGA6 ITGAV ITGB1 ITGB3 ITGB5 ITGB6 JAG1 JAM3 JUP KARS1 KHSRP KIAA1549L KIRREL1 KLC1 KPLCE KPNA2 KPNB1 KPRP KRT2 L1CAM LAMB1 LAMP1 LAMP2 LARS1 LASP1 LCN1 LCP1 LDHA LDHB LDLR LGALS1 LGALS3BP LGALS7 LGR4 LIAS LIFR LMNA LNPEP LPAR1 LRFN4 LRIG1 LRP1 LRP4 LRP6 LRP8 LRPPRC LRRC15 LRRC4B LRRC8A LRRC8C LRRC8D LRRC8E LSAMP LTA4H LTBP1 LTBR LTF LYZ M6PR MAGEC1 MAGEC2 MAT2A MBOAT7 MCCC1 MCM2 MCM3 MCM5 MCM6 MCM7 MCMBP MEGF8 MET MFGE8 MFSD6 MGAT5 MGRN1 MICA MILR1 MME MMP14 MMP15 MMP16 MPZL1 MRC2 MSH2 MTHFD1 MXRA8 MYH9 MYORG MYRF NAA15 NAE1 NAMPT NAP1L1 NASP NCAM1 NCCRP1 NCDN NCEH1 NCSTN NDUFS1 NDUFS2 NDUFV1 NECTIN1 NECTIN2 NECTIN3 NELFB NEO1 NFS1 NGFR NIBAN2 NLGN2 NONO NOTCH1 NOTCH2 NPC1 NPEPPS NPR2 NPTN NRCAM NRG1 NRP1 NRP2 NT5DC1 NT5E NTM NUCB1 NUP155 NUP93 OAT OCLN OGT ORAI1 OSMR P4HA1 PACC1 PAICS PANX1 PC PCBP1 PCBP2 PCCA PCDH1 PCDH7 PCDHGC3 PDCD1LG2 PDCD6IP PDGFRA PDGFRB PDIA6 PDLIM5 PFKP PGAP6 PGD PGK1 PGM2 PGM3 PHGDH PIEZO1 PIP PKM PKP1 PLAA PLAUR PLD3 PLEC PLIN3 PLOD3 PLPP1 PLPP2 PLPP3 PLS3 PLXNA1 PLXNA2 PLXNA3 PLXNA4 PLXNB2 PLXNB3 PLXND1 PMPCA PMPCB PNMA5 PODXL POF1B POLD1 PPAT PPIA PPM1G PPP2R1A PPP4R1 PRDX1 PRDX2 PRDX6 PREP PRKDC PRMT1 PRNP PROCR PRTG PSAP PSMB6 PSMC2 PSMC3 PSMC4 PSMC5 PSMC6 PSMD12 PSMD13 PSMD2 PSMD5 PSMD6 PTGFRN PTK7 PTPRA PTPRB PTPRE PTPRF PTPRG PTPRJ PTPRK PTPRM PTPRS PTPRU PVR PYGB QKI QSOX2 RAN RANGAP1 RARS1 RECK RFC3 RGMB RNF149 RNH1 RNPEP ROR1 ROR2 RPN1 RPN2 RPS2 RPS3 RPSA RTN4 RTN4R RTN4RL2 RUVBL1 RYK S100A14 S100A7 S100A8 S100A9 S1PR3 S1PR5 SAAL1 SBSN SCAMP2 SCAMP3 SCARB1 SCARB2 SCARF1 SCARF2 SCLY SDC1 SDC2 SDC4 SDHB SDK1 SEC61A1 SEMA4B SEMA4C SEMA4D SEMA4F SEMA6B SEMA7A SERINC1 SERINC3 SERINC5 SERPINA12 SERPINB12 SERPINB3 SERPINB4 SERPINB6 SERPINE1 SERPINE2 SERPINH1 SEZ6L2 SFN SFRP1 SHMT2 SIGLEC15 SLAMF7 SLC12A2 SLC14A1 SLC16A1 SLC16A3 SLC19A1 SLC19A2 SLC1A3 SLC1A4 SLC1A5 SLC20A1 SLC20A2 SLC22A23 SLC22A4 SLC22A5 SLC23A2 SLC25A13 SLC25A3 SLC25A5 SLC26A2 SLC26A6 SLC29A1 SLC2A1 SLC30A1 SLC31A1 SLC35B2 SLC38A2 SLC39A10 SLC39A14 SLC39A6 SLC39A8 SLC3A2 SLC43A3 SLC44A1 SLC44A2 SLC46A1 SLC4A2 SLC4A7 SLC52A2 SLC5A3 SLC5A6 SLC6A12 SLC6A6 SLC6A8 SLC7A1 SLC7A11 SLC7A2 SLC7A6 SLC9A1 SLC9A6 SLCO4A1 SMPDL3B SND1 SNX27 SNX6 SORT1 SPATA7 SPN SPPL2A SPPL2B SQSTM1 STAT1 STAT3 STEAP3 STIP1 STOML2 STT3A SUGT1 SUSD2 SUSD5 SV2A SYPL1 TARS1 TBXA2R TCP1 TENM1 TENM2 TENM3 TEX11 TFRC TGFB1 TGFBR1 TGFBR2 TGFBR3 TGM1 TGM3 TGOLN2 THSD1 TIE1 TKT TLN1 TM4SF1 TM9SF2 TM9SF3 TMEM132A TMEM237 TMEM248 TMEM33 TMEM51 TMEM63A TMEM63B TNC TNFRSF10B TNFRSF1A TNFRSF21 TNPO1 TNPO3 TOMM70 TPBG TPI1 TRAP1 TRHDE TRIM28 TRIP13 TRIP6 TSPAN4 TTLL12 TTYH3 TUBA4A TUBB TUBB3 TUFM TXLNA TXNDC15 TXNDC5 TYRO3 UBA1 UGDH UNC45A UNC5B UNC5D UQCRC1 UQCRC2 USO1 USP5 VARS1 VASN VAT1 VCL VCP VDAC2 VGF VIM VLDLR VPS35 WARS1 WDR1 WNT5A XPO1 XPO5 XPO7 XPOT XRCC5 XRCC6 YARS1 YWHAZ ZG16B ZYX

Column: fmolb-10-1162504.pdf-4-Gene_name
Genes (9): CASP14 DCD KPLCE KPRP NCCRP1 PDCD1LG2 PIP SLC14A1 TGM3

Column: fmolb-10-1162504.pdf-5-Gene
Genes (8): ADAM19 ADAMTS14 CEMIP2 COL1A1 HAPLN1 LNPEP MMP1 NEU1

Column: Table1.XLSX-Standard-Gene_names
Caption: Click here for additional data file
Genes (1739): AAMP AARS1 AASDHPPT ABCD3 ABCE1 ABCF1 ABCF2 ABI1 ABRAXAS2 ACAA1 ACAA2 ACACA ACADM ACADVL ACAT1 ACAT2 ACBD3 ACLY ACO1 ACO2 ACOT7 ACOT9 ACP1 ACSL3 ACSL4 ACTB ACTG1 ACTL6A ACTN1 ACTN4 ACTR1A ACTR2 ACTR3 ADAR ADH5 ADK ADRM1 ADSL ADSS2 AFG3L2 AGFG1 AGK AGPS AHCY AHNAK AHSA1 AIFM1 AIMP1 AIMP2 AIP AK2 AKAP13 AKR1A1 AKR1B1 AKR7A2 ALDH18A1 ALDH1B1 ALDH2 ALDH3A2 ALDH7A1 ALDH9A1 ALDOA ALDOC ALYREF AMPD2 ANLN ANP32A ANP32B ANP32E ANXA1 ANXA11 ANXA4 ANXA5 ANXA6 ANXA7 AP1B1 AP1G1 AP1M1 AP1S1 AP2A1 AP2A2 AP2B1 AP2M1 AP2S1 AP3B1 AP3D1 APEH APEX1 API5 APMAP APOL2 APRT ARCN1 ARF4 ARF5 ARF6 ARFGAP1 ARHGAP1 ARHGAP17 ARHGDIA ARHGEF1 ARHGEF2 ARL1 ARL3 ARL6IP5 ARMC9 ARPC1B ARPC2 ARPC3 ARPC5 ASNS ASPH ATAD3A ATG3 ATG7 ATIC ATL3 ATOX1 ATP13A1 ATP1A1 ATP1B1 ATP1B3 ATP2A2 ATP2B1 ATP5F1A ATP5F1B ATP5F1C ATP5MG ATP5MK ATP5PB ATP5PD ATP5PF ATP5PO ATP6V1A ATP6V1B2 ATP6V1F ATP6V1G1 ATP6V1H ATXN10 ATXN2 ATXN2L AVL9 B2M BABAM1 BABAM2 BAG3 BANF1 BASP1 BAX BCAP29 BCAP31 BCCIP BCL2L13 BCLAF1 BID BLMH BLVRA BLVRB BSG BTF3 BUB3 BYSL BZW1 BZW2 C1QBP CACYBP CAD CALD1 CALR CALU CAND1 CANX CAP1 CAP2 CAPG CAPN1 CAPN2 CAPNS1 CAPRIN1 CAPZA1 CAPZA2 CAPZB CARM1 CARS1 CAST CAT CAV1 CAVIN1 CBR1 CBS CBX3 CCAR1 CCAR2 CCDC47 CCDC9B CCT2 CCT3 CCT4 CCT5 CCT6A CCT7 CCT8 CD276 CD2AP CD44 CD47 CD59 CD63 CD81 CD82 CDC37 CDC42 CDC5L CDV3 CELF1 CETN2 CFL1 CFL2 CHCHD3 CHMP1A CHMP4B CHMP5 CHORDC1 CIAO1 CIAPIN1 CIRBP CKAP4 CKAP5 CLIC1 CLIC4 CLINT1 CLNS1A CLPTM1 CLPX CLTA CLTC CMBL CMPK1 CNBP CNDP2 CNN2 CNN3 CNOT12 CNP CNPY2 COASY COL1A1 COL4A1 COL6A3 COLGALT1 COMT COPA COPB1 COPB2 COPE COPG1 COPG2 COPS2 COPS3 COPS4 COPS5 COPS7A COPZ1 CORO1B CORO1C COTL1 COX4I1 COX5A COX5B COX6B1 COX6C COX7A2 COXFA4 CPA4 CPNE1 CPNE3 CPOX CPPED1 CPSF6 CPSF7 CPT2 CRK CRTAP CRYZ CS CSDE1 CSE1L CSK CSNK2A2 CSPG4 CSRP1 CSTB CSTF3 CT47A1 CTNNA1 CTNNA2 CTNNB1 CTNND1 CTPS1 CTSA CTSB CTSD CTSZ CTTN CTTNBP2NL CUL3 CUL4B CUTA CYB5B CYB5R3 CYC1 CYCS CYFIP1 CYP51A1 CYRIB CZIB DAD1 DARS1 DARS2 DAZAP1 DBI DBN1 DBNL DCBLD2 DCTN2 DCTN3 DCUN1D1 DDAH1 DDB1 DDOST DDRGK1 DDX1 DDX17 DDX20 DDX21 DDX23 DDX24 DDX39A DDX39B DDX42 DDX46 DDX5 DDX54 DDX6 DDX60 DECR1 DEK DENR DFFA DHCR24 DHCR7 DHRS4 DHX15 DHX38 DHX9 DIAPH1 DIP2B DIS3 DLAT DLD DLST DNAAF5 DNAJA1 DNAJA2 DNAJB1 DNAJB11 DNAJC3 DNAJC7 DNAJC8 DNAJC9 DNM1L DNM2 DNMT1 DNPEP DOCK10 DPM1 DPP3 DPY30 DPYSL2 DPYSL3 DRAP1 DRG1 DSTN DTD1 DTX3L DTYMK DUT DYNC1H1 DYNC1I2 DYNC1LI1 DYNC1LI2 DYNLRB1 DYNLT1 ECH1 ECHS1 ECI2 EDC4 EDF1 EEA1 EEF1A2 EEF1B2 EEF1D EEF1G EEF2 EFHD2 EFTUD2 EGFR EHBP1L1 EHD1 EHD2 EHD4 EIF1 EIF2A EIF2AK2 EIF2B1 EIF2B2 EIF2B3 EIF2B4 EIF2S1 EIF2S2 EIF3A EIF3B EIF3D EIF3E EIF3F EIF3G EIF3H EIF3I EIF3J EIF3K EIF3L EIF3M EIF4A1 EIF4A2 EIF4A3 EIF4B EIF4E EIF4EBP1 EIF4G1 EIF4G2 EIF4H EIF5 EIF5B EIF6 ELAC2 ELAVL1 ELOB ELOC ELOVL1 ELOVL5 EMC1 EMD ENAH ENG ENO1 ENO2 ENSA EPB41L2 EPHA2 EPHB2 EPHX1 EPRS1 EPS15L1 ERAP1 ERAP2 ERH ERLIN1 ERLIN2 ERO1A ERP29 ERP44 ESD ESYT1 ESYT2 ETF1 ETFA ETFB ETHE1 EWSR1 EXOC1 EXOC4 EXOSC6 EZR FABP5 FADD FAH FAHD1 FAM120A FAM3C FANCI FARSA FARSB FASN FASTKD4 FAU FDFT1 FDPS FEN1 FERMT2 FH FHL1 FIS1 FKBP10 FKBP2 FKBP3 FKBP4 FKBP8 FKBP9 FLII FLNA FLNB FLNC FN1 FSCN1 FTH1 FTO FUBP1 FUBP3 FUS FXR1 FXR2 G3BP1 G3BP2 G6PD GAK GALE GALK1 GALNT2 GALNT7 GANAB GAPDH GART GATD3 GBA1 GBE1 GBF1 GBP1 GCLM GCN1 GCSH GDI1 GDI2 GET3 GFPT1 GFUS GGCT GGH GIPC1 GLG1 GLO1 GLOD4 GLRX GLRX3 GLS GMFB GMPR2 GMPS GNAI2 GNAI3 GNAS GNB1 GNB2 GNB4 GNG12 GNL1 GNL3 GNPDA1 GNPNAT1 GNS GOLGA2 GOLGA3 GORASP2 GOT1 GOT2 GPD2 GPI GPS1 GRB2 GRHPR GRPEL1 GRSF1 GSDME GSPT1 GSR GSS GSTK1 GSTM3 GSTO1 GSTP1 GSTZ1 GTF2E2 GTF2F1 GTF2F2 GTF2I GYS1 H1-0 H1-10 H1-2 H3-7 H3C1 H3C15 H4C1 HACD3 HADH HADHA HADHB HARS1 HAT1 HCFC1 HDAC1 HDGF HDGFL2 HDHD5 HDLBP HEATR1 HEBP1 HELZ2 HEPH HEXA HEXB HGS HIBADH HINT1 HINT2 HK1 HLA-A HLA-B HLA-C HM13 HMGA1 HMGA2 HMGB2 HMGCS1 HMOX2 HNRNPA0 HNRNPA2B1 HNRNPA3 HNRNPAB HNRNPD HNRNPDL HNRNPF HNRNPH1 HNRNPH2 HNRNPH3 HNRNPK HNRNPL HNRNPM HNRNPR HNRNPU HNRNPUL1 HP1BP3 HPRT1 HSBP1 HSD11B1 HSD17B10 HSD17B12 HSD17B4 HSDL2 HSP90AA1 HSP90AB1 HSP90B1 HSPA4 HSPA5 HSPA8 HSPA9 HSPB1 HSPBP1 HSPD1 HSPE1 HSPH1 HUWE1 HYOU1 HYPK IARS1 IARS2 ICAM1 IDE IDH1 IDH3A IDH3B IDI1 IFI16 IFI35 IFIH1 IFIT1 IFIT2 IFIT3 IFIT5 IFITM3 IGF2BP2 IGF2R IKBIP ILF2 ILF3 ILK IMMT IMPDH1 IMPDH2 INF2 IPO4 IPO5 IPO7 IPO9 IQGAP1 ISG15 IST1 ITGA2 ITGA3 ITGA5 ITGA6 ITGAV ITGB1 ITPA ITPR3 IVD JPT1 KARS1 KDSR KHDRBS1 KHSRP KIF5B KLC1 KPNA2 KPNA3 KPNA4 KPNB1 KRT18 KTN1 KYNU L1CAM LACTB LAMB1 LAMC1 LAMP1 LAMP2 LAMTOR1 LAMTOR5 LAP3 LARP1 LARP4 LARS1 LASP1 LBR LCP1 LDHA LDHB LETM1 LGALS1 LGALS3 LGALS3BP LIMA1 LIMS1 LIN7C LMAN1 LMAN2 LMNA LMNB1 LMNB2 LNPEP LONP1 LOXL2 LRBA LRP1 LRPPRC LRRC47 LRRC59 LRRFIP1 LSM12 LSM2 LSM8 LSS LTA4H LUC7L2 LUC7L3 LUZP1 LYAR LYPLA1 LYPLA2 M6PR MACF1 MAGEA9 MAGEC2 MAGED2 MALT1 MANF MAP1B MAP1S MAP2K1 MAP2K2 MAP4 MAP4K4 MAPK1 MAPRE1 MARCKS MAT2A MAT2B MATR3 MAVS MBOAT7 MCCC2 MCM2 MCM3 MCM4 MCM5 MCM6 MCM7 MCTS1 MDH1 MDH2 ME1 ME2 MEMO1 MESD METAP2 MIF MINPP1 MLLT11 MMP14 MMS19 MOGS MOV10 MPDU1 MPST MRPL10 MRPL12 MRPL14 MRPL22 MRPL28 MRPL49 MRPL9 MRPS22 MRPS30 MRPS9 MRTO4 MSH2 MSH6 MSN MT-CO2 MTAP MTCH1 MTCH2 MTDH MTHFD1 MTHFD1L MTHFD2 MTPN MTREX MTX2 MVP MXRA7 MYBBP1A MYG1 MYH9 MYL6 MYLK MYO1B MYO1C MYOF NAA10 NAA15 NAA50 NACA NAGK NAMPT NANS NAP1L1 NAP1L4 NAPA NARS1 NASP NCAM1 NCAPD2 NCAPH NCDN NCEH1 NCKAP1 NCSTN NDRG1 NDRG3 NDUFA10 NDUFA12 NDUFA5 NDUFA6 NDUFA7 NDUFA8 NDUFA9 NDUFB10 NDUFB5 NDUFB9 NDUFS1 NDUFS2 NDUFS3 NDUFS5 NDUFS6 NDUFS7 NDUFS8 NDUFV1 NDUFV2 NFKB2 NGFR NHERF1 NHERF2 NIBAN2 NIPSNAP1 NIT2 NLN NMD3 NME1 NMI NMT1 NNMT NNT NONO NOP56 NOP58 NPC1 NPC2 NPEPPS NPM1 NPM3 NQO1 NRBP1 NRDC NRP1 NSDHL NSF NSFL1C NSUN2 NT5C2 NT5DC1 NT5E NUB1 NUBP2 NUCB1 NUCKS1 NUCLEOLIN NUDC NUDCD1 NUDCD3 NUDT1 NUDT21 NUDT5 NUMA1 NUP133 NUP155 NUP188 NUP205 NUP214 NUP35 NUP37 NUP50 NUP62 NUP93 NUTF2 OAS1 OAS2 OAS3 OAT OCIAD1 OGA OGDH OGFR OGT OLA1 OPA1 OPTN OSBP OSBPL3 OSBPL9 OSTC OTUB1 OVCA2 OXCT1 OXSR1 P3H1 P3H3 P4HA1 P4HA2 P4HB PA2G4 PABPC4 PABPN1 PACSIN2 PAFAH1B1 PAFAH1B2 PAFAH1B3 PAICS PAIP1 PAK2 PALLD PALM2AKAP2 PAPSS1 PARK7 PARP1 PARP14 PARP9 PARVA PBK PBXIP1 PCBP1 PCBP2 PCK2 PCLAF PCMT1 PCNA PCNP PCYOX1 PDAP1 PDCD4 PDCD6 PDCD6IP PDE12 PDE1C PDHA1 PDHB PDIA3 PDIA4 PDIA6 PDLIM1 PDLIM4 PDLIM5 PDLIM7 PDS5A PDXK PEA15 PEBP1 PEF1 PEPD PFAS PFDN1 PFDN2 PFDN5 PFDN6 PFKL PFKM PFKP PFN1 PFN2 PGAM1 PGAM5 PGD PGK1 PGLS PGM1 PGM2 PGM3 PGP PGRMC1 PHB1 PHB2 PHGDH PHPT1 PICALM PIP4K2C PITPNB PITRM1 PKM PLAA PLAUR PLCB3 PLCG1 PLEC PLIN3 PLOD1 PLOD2 PLOD3 PLP2 PLPBP PLS3 PLXNB2 PML PMM2 PMPCA PMPCB PNMA5 PNP PNPT1 PODXL POFUT1 POGLUT3 POLR1C POLR2B POLR2E POLR2H POMP PON2 POR PPA1 PPA2 PPFIBP1 PPIA PPIB PPID PPIF PPM1F PPM1G PPME1 PPP1CA PPP1CB PPP1CC PPP1R12A PPP1R14B PPP1R18 PPP1R7 PPP2R1A PPP2R2A PPP4R1 PPP5C PRDX1 PRDX2 PRDX3 PRDX4 PRDX5 PRDX6 PREP PRKAR2A PRKCI PRKCSH PRKDC PRMT1 PRMT5 PROCR PRPF19 PRPF6 PRPF8 PRPS1 PRPSAP1 PRRC1 PRRC2C PSAP PSAT1 PSIP1 PSMA1 PSMA2 PSMA3 PSMA4 PSMA5 PSMA6 PSMA7 PSMB1 PSMB10 PSMB2 PSMB3 PSMB4 PSMB5 PSMB6 PSMB7 PSMB9 PSMC1 PSMC2 PSMC3 PSMC4 PSMC5 PSMC6 PSMD1 PSMD10 PSMD11 PSMD12 PSMD13 PSMD14 PSMD2 PSMD3 PSMD4 PSMD5 PSMD6 PSMD7 PSMD8 PSMD9 PSME1 PSME2 PSME3 PSMF1 PSMG1 PSPC1 PSPH PTBP1 PTCD3 PTGES3 PTGR1 PTMA PTPA PTPN1 PTPN12 PTRH2 PUDP PUF60 PURB PVR PXN PYCR1 PYCR2 PYGB PYGL PYM1 QDPR QSOX2 RAB10 RAB11B RAB13 RAB14 RAB18 RAB1A RAB1B RAB21 RAB35 RAB3B RAB5C RAB6A RAB7A RAB8A RACK1 RAD23A RAD23B RAD50 RALA RAN RANBP1 RANBP2 RANGAP1 RAP1A RAP1B RAP1GDS1 RAP2B RARS1 RAVER1 RBBP4 RBBP7 RBM12 RBM14 RBM25 RBM3 RBM39 RBM8A RBX1 RCC1 RCC2 RCN1 RCN2 RCN3 RDH11 RDX RECQL REEP5 RER1 REXO2 RGS10 RHEB RHOA RHOC RHOG RIC8A RIGI RMDN1 RMDN3 RNH1 RNPEP RO60 ROCK2 RPA1 RPA2 RPA3 RPL10 RPL10A RPL11 RPL12 RPL13 RPL14 RPL15 RPL18 RPL18A RPL19 RPL21 RPL22 RPL23 RPL23A RPL24 RPL27 RPL27A RPL28 RPL29 RPL3 RPL30 RPL31 RPL32 RPL34 RPL35A RPL36 RPL37A RPL38 RPL4 RPL5 RPL6 RPL7 RPL7A RPL8 RPL9 RPLP1 RPLP2 RPN1 RPN2 RPS11 RPS12 RPS13 RPS14 RPS15 RPS15A RPS16 RPS17 RPS18 RPS19 RPS2 RPS20 RPS21 RPS23 RPS24 RPS25 RPS27 RPS28 RPS3 RPS3A RPS4X RPS5 RPS6 RPS6KA3 RPS7 RPS8 RPS9 RPSA RRAS2 RRBP1 RRM1 RRM2 RRP12 RRS1 RSL1D1 RSU1 RTCA RTCB RTN4 RTRAF RUVBL1 RUVBL2 S100A10 S100A11 S100A13 S100A16 S100A2 S100A4 S100A6 SAE1 SAMD9 SAMHD1 SAMM50 SAR1A SARNP SART3 SBDS SCAMP3 SCARB2 SCD SCFD1 SCO1 SCP2 SCPEP1 SCRN1 SDC1 SDC4 SDCBP SDF4 SDHA SDHB SDSL SEC13 SEC22B SEC23A SEC23B SEC23IP SEC24A SEC24C SEC24D SEC31A SEC61A1 SEC61B SEC63 SEPHS1 SERBP1 SERPINB1 SERPINB6 SERPINE1 SERPINH1 SF1 SF3A1 SF3A2 SF3A3 SF3B1 SF3B2 SF3B3 SF3B4 SF3B5 SF3B6 SFN SFPQ SFXN1 SFXN3 SGTA SH3BGRL SH3BGRL3 SH3GL1 SH3GLB1 SH3KBP1 SHMT2 SKIC8 SKP1 SLC16A1 SLC16A3 SLC1A5 SLC25A1 SLC25A11 SLC25A12 SLC25A13 SLC25A22 SLC25A24 SLC25A3 SLC25A5 SLC2A1 SLC35B2 SLC35F6 SLC39A14 SLC3A2 SLC6A6 SLIRP SLK SMC3 SMC4 SMCHD1 SMS SNAP23 SND1 SNRNP200 SNRNP70 SNRPA SNRPA1 SNRPC SNRPD1 SNRPD2 SNRPD3 SNRPE SNRPF SNU13 SNX1 SNX12 SNX2 SNX3 SNX6 SOAT1 SOD1 SOD2 SORD SP100 SPAG9 SPANXA1 SPARC SPATS2L SPCS1 SPCS2 SPCS3 SPR SPRYD4 SPTAN1 SPTBN1 SQSTM1 SRI SRM SRP14 SRP54 SRP68 SRP72 SRPRA SRPRB SRRM2 SRRT SRSF1 SRSF2 SRSF3 SRSF6 SRSF7 SSB SSBP1 SSR1 SSR4 SSRP1 STAT1 STAT2 STAT3 STAU1 STEAP3 STIP1 STK10 STK39 STMN1 STOML2 STRAP STT3A STT3B STX7 SUB1 SUCLA2 SUCLG1 SUCLG2 SUGT1 SUMF2 SUMO1 SUPT16H SUPT5H SURF4 SYMPK SYNCRIP SYPL1 TACC1 TAGLN2 TALDO1 TAP2 TAPBP TARS1 TBCA TBCB TBL2 TCEA1 TCERG1 TCOF1 TCP1 TECR TEX11 TFAM TFG TFRC TGOLN2 THUMPD1 TIAL1 TIMCC TIMM13 TIMM44 TIMM50 TIMM8A TIMM9 TIPRL TJP1 TJP2 TKT TLN1 TM9SF2 TM9SF3 TMCO1 TMED10 TMED2 TMED5 TMED9 TMEM214 TMEM33 TMEM41B TMEM43 TMOD3 TMPO TMSB10 TMSB4X TMX1 TMX2 TMX3 TNFAIP2 TNPO1 TNPO3 TNS3 TOM1 TOMM20 TOMM22 TOMM34 TOMM40 TOMM7 TOMM70 TOP1 TOR1AIP1 TOR1AIP2 TPBG TPD52 TPD52L2 TPI1 TPM1 TPM4 TPP1 TPP2 TPR TPT1 TRA2B TRAFD1 TRAP1 TRAPPC3 TRIM25 TRIM28 TRIP10 TRIP12 TRIP13 TRIP6 TRMT1 TRMT112 TRMT6 TSFM TSN TSPO TSR1 TST TTC1 TTI2 TTLL12 TTYH3 TUBA1A TUBA1B TUBA1C TUBA3E TUBA4A TUBB TUBB2B TUBB3 TUBB4A TUBB4B TUBB6 TUBB8 TUBGCP3 TUFM TWF1 TWF2 TXLNA TXN TXNDC12 TXNDC17 TXNDC5 TXNL1 TXNL4A TXNRD1 TYMS U2AF1 U2AF2 U2SURP UAP1 UBA1 UBA2 UBA3 UBA6 UBAP2 UBAP2L UBE2I UBE2K UBE2L3 UBE2L6 UBE2M UBE2N UBE2O UBE2Z UBE3C UBE4A UBLCP1 UBQLN1 UBQLN2 UBR4 UBXN1 UBXN4 UCHL3 UFD1 UFL1 UFM1 UGDH UGGT1 UGP2 UMPS UNC45A UPF1 UPP1 UQCRB UQCRC1 UQCRC2 UQCRH UROD USO1 USP14 USP5 USP7 USP9X VAMP7 VAPA VAPB VARS1 VASP VAT1 VAT1L VBP1 VCL VCP VDAC1 VDAC2 VDAC3 VIM VPS26A VPS35 VPS4B VTA1 WARS1 WASHC4 WBP2 WDR1 WDR77 WDR82 WFS1 XPNPEP1 XPO1 XPO5 XPO7 XPOT XRCC5 XRCC6 XRN2 YARS1 YBX1 YBX3 YKT6 YTHDF2 YTHDF3 YWHAB YWHAE YWHAG YWHAH YWHAQ YWHAZ ZC3H4 ZC3HAV1 ZMPSTE24 ZNF598 ZNF622 ZPR1 ZW10 ZYX
